Paper: PMC5625653
Source: Rummagene, which extracts columns of genes from supplementary tables. Genes are given as human symbols even where the study used another organism, and not in the table's order.

Column: 40249_2017_Article_362.nxml--Gene_name_Code
Caption: The mitochondrial genome of An. sinensis species consisted of **1**  Protein-coding genes information of mitochondrial genome of An. sinensisND2CO1CO2ATPase8ATPase6CO3ND3ND5ND4ND4LND6CytBND1
Genes (10): MT-ND6 MT-ND3 MT-ND4L MT-ATP8 MT-ND5 MT-ND4 MT-ND1 MT-ATP6 C2 MT-ND2
